Paper: PMC7682803
Gene lists read by software from the paper's tables and supplementary files (Rummagene). Names were converted to human gene symbols, whatever the organism studied; row order is not kept.

Column: v1.xml-Table_I-Gene
Genes (6): COLEC12, SCARA5, CD36, CD163, MARCO, MSR1
